Paper: PMC5238604
Source: Rummagene, which extracts columns of genes from supplementary tables. Genes are given as human symbols even where the study used another organism, and not in the table's order.

Column: main.nxml--Gene_symbol
Caption: “strong candidate,” 26 genes were significantly dysregulated following Topotecan treatment at either time point (**Table 1**)  ASD genes differentially expressed upon topotecan treatment. ProbeID: Illumina Array Address ID. P value: Differential expression p-value at the corresponding time point, after multiple testing correctionADSLAHI1ANKRD11BCKDKCTNND2DHCR7DMPKEP300HDAC4HERC2KAT2BNFIXNTNG1OCRLPRKD1RAI1RPS6KA3SGSHSNX14STXBP1TCF4TSC2UBE3AUPF3BUSP7ZBTB20
Genes (26): ADSL AHI1 ANKRD11 BCKDK CTNND2 DHCR7 DMPK EP300 HDAC4 HERC2 KAT2B NFIX NTNG1 OCRL PRKD1 RAI1 RPS6KA3 SGSH SNX14 STXBP1 TCF4 TSC2 UBE3A UPF3B USP7 ZBTB20
